Paper: PMC8372065
Gene lists read by software from the paper's tables and supplementary files (Rummagene). Names were converted to human gene symbols, whatever the organism studied; row order is not kept.

Column: MGG3-9-e1709-s001.xlsx-Sheet1-Supplementary_Table_3_Accession_numbers_of_the_vaiants_deposited_in_ClinVar
Caption: to the publicly available ClinVar Database and the accession numbers are provided in Table **S3**  Table S3  Click here for additional data file
Genes (41): ABCC9, ANKRD1, CAVIN4, CSRP3, DES, DMD, DOLK, DSC2, DSG2, DSP, FKTN, JPH2, JUP, LAMA2, LAMA4, LAMP2, MYBPC3, MYH6, MYH7, MYL2, MYL3, MYLK2, MYPN, NEXN, NKX2-5, PKP2, PLN, PRDM16, RBM20, RYR2, SCN5A, SGCB, SGCD, TBX20, TBX5, TNNT2, TPM1, TRIM63, TTN, VCL, ZBTB17

Column: MGG3-9-e1709-s003.xlsx-Supplementary_Table_2a-Unnamed_4
Caption: were observed in 16 out of 25 HCM‐associated genes, in 43 HCM cases (Table **S2**)  Table S2  Click here for additional data file
Genes (16): CSRP3, JPH2, MYBPC3, MYH6, MYH7, MYL2, MYL3, MYLK2, MYPN, NEXN, RYR2, TNNI3, TNNT2, TRIM63, TTN, VCL

Column: MGG3-9-e1709-s003.xlsx-Supplementary_Table_2b-Unnamed_4
Caption: were observed in 16 out of 25 HCM‐associated genes, in 43 HCM cases (Table **S2**)  Table S2  Click here for additional data file
Genes (34): ABCC9, ANKRD1, CAVIN4, DES, DMD, DOLK, DSC2, DSG2, DSP, FKTN, JUP, LAMA2, LAMA4, LAMP2, MYBPC3, MYH6, MYH7, MYPN, NEXN, NKX2-5, PKP2, PLN, PRDM16, RBM20, SCN5A, SGCB, SGCD, TBX20, TBX5, TPM1, TTN, TXNRD2, VCL, ZBTB17
